Gene lists read by software from the paper's tables and supplementary files (Rummagene). Names were converted to human gene symbols, whatever the organism studied; row order is not kept.

Genes (96): ATP1A3 BLK BTRC CCNE1 CCNE2 CSK CSNK1A1 CSNK1D CSNK1E CSNK1G1 CSNK1G2 CSNK2A1 CSNK2B CUL1 DBH ELK1 FBXW11 FGR FRK FYN GPR37 GPR37L1 GRK3 HCK HSPA1B HSPA2 HSPA5 HSPA6 HSPA8 HSPA9 HTRA2 LCK LRRK2 LYN MAPK1 MAPK10 MAPK11 MAPK12 MAPK13 MAPK14 MAPK15 MAPK3 MAPK7 MAPK8 MAPK9 MPP1 NDUFV2 NR4A2 PAH PARK7 PINK1 PLD2 PRKN PSMA1 PSMA2 PSMA3 PSMA4 PSMA5 PSMA6 PSMA7 PSMA8 PSMB1 PSMB10 PSMB3 PSMB4 PSMB7 PSMD13 SEPTIN1 SEPTIN4 SEPTIN5 SFN SLC6A3 SNCA SNCAIP SNCB SRC STUB1 STX12 STX7 TH TOR2A TPH1 TPH2 TTBK1 TTBK2 UBE2G1 UBE2G2 UBE2L3 UBE2L6 YES1 YWHAB YWHAE YWHAG YWHAH YWHAQ YWHAZ
Column: DataSheet_1.docx-0-ADRBK1
Caption: Click here for additional data file

Paper: PMC4852538
